Paper: PMC7131892 (part 68 of 222)
Gene lists read by software from the paper's tables and supplementary files (Rummagene). Names were converted to human gene symbols, whatever the organism studied; row order is not kept.

Column: NIHMS1554664-supplement-Sup_DataSet_5.xlsx-GO_PD-Unnamed_130
Caption: top of the list by performing an incremental enrichment analysis (Methods, see Supplementary Data 4–**5**)  Supplementary Data 5 Gene ontologies of brain disorder risk genes based on cMAGMA
Genes (22): ARF6, ATP1B2, C1QTNF1, CENPN, CTSC, DDX60, DEFA3, FGA, FRS2, FZD1, NEUROD2, NPY5R, PRKAR2A, PRKN, PSPH, RAD51B, SOCS1, SRFBP1, TAF12, TP53, USP53, ZNF830

Column: NIHMS1554664-supplement-Sup_DataSet_5.xlsx-GO_PD-Unnamed_131
Caption: top of the list by performing an incremental enrichment analysis (Methods, see Supplementary Data 4–**5**)  Supplementary Data 5 Gene ontologies of brain disorder risk genes based on cMAGMA
Genes (22): AASDHPPT, ACTR2, ACTR3, ANKFY1, APOA5, BRAF, COPS5, DCTN1, DEFA1B, ENTR1, FGB, IL15, LEP, MALSU1, MAP1A, MCM7, PIK3R1, PRKN, PTEN, RUVBL2, SH3BP4, ZNF750

Column: NIHMS1554664-supplement-Sup_DataSet_5.xlsx-GO_PD-Unnamed_132
Caption: top of the list by performing an incremental enrichment analysis (Methods, see Supplementary Data 4–**5**)  Supplementary Data 5 Gene ontologies of brain disorder risk genes based on cMAGMA
Genes (22): ADPRHL1, APOA4, ATP13A2, BTC, CBX4, CENPV, CEP43, CRK, DNAAF4, EPB41L5, IRF7, KLKB1, LAMP1, MRPL10, MTDH, MYD88, P2RY6, PPP3CA, RAD51D, SESN2, VPS39, ZMIZ2

Column: NIHMS1554664-supplement-Sup_DataSet_5.xlsx-GO_PD-Unnamed_133
Caption: top of the list by performing an incremental enrichment analysis (Methods, see Supplementary Data 4–**5**)  Supplementary Data 5 Gene ontologies of brain disorder risk genes based on cMAGMA
Genes (22): ATP5IF1, CD19, CD300LF, CHAF1A, CSNK1E, DRAXIN, EGLN2, GATAD2A, ITGB6, MADD, MYO5B, NDEL1, NEUROG3, PARD3, PGM5, PRDM15, PTEN, RELA, RRP1B, SKAP1, SLX4, SRSF10

Column: NIHMS1554664-supplement-Sup_DataSet_5.xlsx-GO_PD-Unnamed_134
Caption: top of the list by performing an incremental enrichment analysis (Methods, see Supplementary Data 4–**5**)  Supplementary Data 5 Gene ontologies of brain disorder risk genes based on cMAGMA
Genes (21): ADD3, ALKBH2, ARRB2, CCL11, DDB1, ECD, ELMOD1, GRB2, H3-4, HAUS3, ITGA4, JUP, LRRK2, PALM3, PI4K2A, PM20D1, RERE, RRP1, STX3, TBC1D5, UBXN6

Column: NIHMS1554664-supplement-Sup_DataSet_5.xlsx-GO_PD-Unnamed_135
Caption: top of the list by performing an incremental enrichment analysis (Methods, see Supplementary Data 4–**5**)  Supplementary Data 5 Gene ontologies of brain disorder risk genes based on cMAGMA
Genes (21): ACAP3, AP2A1, CCL19, CD28, CIB4, DFFB, GPRC5B, HAUS5, IRS1, ITGB1, PKN1, PTPN1, RASAL1, REL, RILP, RPS15, SENP3, SETDB1, TLR6, VAV1, XRCC6

Column: NIHMS1554664-supplement-Sup_DataSet_5.xlsx-GO_PD-Unnamed_136
Caption: top of the list by performing an incremental enrichment analysis (Methods, see Supplementary Data 4–**5**)  Supplementary Data 5 Gene ontologies of brain disorder risk genes based on cMAGMA
Genes (21): AFAP1L2, ARHGDIB, CASP4, CD226, CDK3, CENPX, DLX1, EN1, ERBB4, FHL2, GPR32, HRAS, LLGL1, NMI, NOD2, PINK1, RPL26, SRC, TRAF6, VPS37C, XRCC2

Column: NIHMS1554664-supplement-Sup_DataSet_5.xlsx-GO_PD-Unnamed_137
Caption: top of the list by performing an incremental enrichment analysis (Methods, see Supplementary Data 4–**5**)  Supplementary Data 5 Gene ontologies of brain disorder risk genes based on cMAGMA
Genes (21): ADORA1, ANK3, BATF3, BCL10, CHD3, CHRNA7, DDIT3, DNAJB1, NMD3, NSG1, PDXK, PINX1, PTPN11, RAD54B, RND3, SERPINF2, SETD7, TBC1D30, VPS13A, WDR43, ZNF675

Column: NIHMS1554664-supplement-Sup_DataSet_5.xlsx-GO_PD-Unnamed_138
Caption: top of the list by performing an incremental enrichment analysis (Methods, see Supplementary Data 4–**5**)  Supplementary Data 5 Gene ontologies of brain disorder risk genes based on cMAGMA
Genes (20): APOBEC1, BLM, BRSK1, CDK1, CNOT7, DLG5, EGFR, ERBB4, FCGR2A, FOSL1, GNL3, KLK5, MXD4, NRXN1, PHETA1, PRKCI, RAP1GAP2, RPL22, SHE, TBC1D10B

Column: NIHMS1554664-supplement-Sup_DataSet_5.xlsx-GO_PD-Unnamed_139
Caption: top of the list by performing an incremental enrichment analysis (Methods, see Supplementary Data 4–**5**)  Supplementary Data 5 Gene ontologies of brain disorder risk genes based on cMAGMA
Genes (20): ABCE1, CARD16, CDCA5, CES1, CRADD, EME2, FSHR, HCLS1, LGALS9, MAGI1, NCOA3, NSG2, PIDD1, PTPN11, REG3G, RHOU, RIC8B, SIK3, TBC1D14, UCN

Column: NIHMS1554664-supplement-Sup_DataSet_5.xlsx-GO_PD-Unnamed_140
Caption: top of the list by performing an incremental enrichment analysis (Methods, see Supplementary Data 4–**5**)  Supplementary Data 5 Gene ontologies of brain disorder risk genes based on cMAGMA
Genes (20): AKAP6, ARHGEF2, CHD2, CHUK, F2R, FAN1, GPS2, HSPD1, KLK7, LSM6, PRDM14, SMAP1, SPRR1B, SYS1, TERT, TSPYL5, UBB, UBE2N, USP22, YDJC

Column: NIHMS1554664-supplement-Sup_DataSet_5.xlsx-GO_PD-Unnamed_141
Caption: top of the list by performing an incremental enrichment analysis (Methods, see Supplementary Data 4–**5**)  Supplementary Data 5 Gene ontologies of brain disorder risk genes based on cMAGMA
Genes (20): CCL13, CENPS, CPNE1, CXCL10, DCTN1, DOCK7, GJA1, GRIK2, GUCA1B, LCK, NEUROG2, NFKBIZ, NOTCH1, PRPSAP1, RGS22, SPRR1A, TOP1, TRERF1, UTP15, WASHC2C

Column: NIHMS1554664-supplement-Sup_DataSet_5.xlsx-GO_PD-Unnamed_142
Caption: top of the list by performing an incremental enrichment analysis (Methods, see Supplementary Data 4–**5**)  Supplementary Data 5 Gene ontologies of brain disorder risk genes based on cMAGMA
Genes (20): AKAP13, CD46, CDK5, CSF1R, CXADR, CXCL11, FZD2, GAS6, IRGM, MED20, MTSS2, MUC4, PRLR, PRM1, RPS14, RPS6KA4, SNX2, SNX33, TREX1, VAX1

Column: NIHMS1554664-supplement-Sup_DataSet_5.xlsx-GO_PD-Unnamed_143
Caption: top of the list by performing an incremental enrichment analysis (Methods, see Supplementary Data 4–**5**)  Supplementary Data 5 Gene ontologies of brain disorder risk genes based on cMAGMA
Genes (20): ARHGEF11, CNN3, COL8A2, DNASE1, EMP2, FLCN, GAS6, GTF2F1, HCLS1, HMGA2, MYO10, NOL6, P2RY12, RUVBL1, SNX31, TICAM2, TIPE3, TRIM23, TSC1, TSSK3

Column: NIHMS1554664-supplement-Sup_DataSet_5.xlsx-GO_PD-Unnamed_144
Caption: top of the list by performing an incremental enrichment analysis (Methods, see Supplementary Data 4–**5**)  Supplementary Data 5 Gene ontologies of brain disorder risk genes based on cMAGMA
Genes (20): ACAP2, AP4M1, ARHGAP1, C1QTNF12, CAMK1D, GNA13, HPGDS, ITGAM, MED1, NME1, PCDH1, PIK3R1, PYDC2, RAPSN, RPL10L, STARD13, TCAP, THRB, TIPE3, TOP3A

Column: NIHMS1554664-supplement-Sup_DataSet_5.xlsx-GO_PD-Unnamed_145
Caption: top of the list by performing an incremental enrichment analysis (Methods, see Supplementary Data 4–**5**)  Supplementary Data 5 Gene ontologies of brain disorder risk genes based on cMAGMA
Genes (20): AGAP3, ALPP, ARHGAP1, CIB1, CLDN12, ECT2, FABP4, FAM110C, GABRB3, LSM14A, MSGN1, NAP1L5, NKX2-2, RAB6C, RIPK4, RTEL1, TBC1D10C, TEK, TNIP1, TSC1

Column: NIHMS1554664-supplement-Sup_DataSet_5.xlsx-GO_PD-Unnamed_146
Caption: top of the list by performing an incremental enrichment analysis (Methods, see Supplementary Data 4–**5**)  Supplementary Data 5 Gene ontologies of brain disorder risk genes based on cMAGMA
Genes (19): ADORA2B, ALPI, BAIAP2, BIVM-ERCC5, BMS1, FFAR4, ILK, IRS2, KIT, LARS1, MAGEL2, MAX, MFHAS1, NCAPD3, NPRL2, PRKD1, RAB6A, SORBS3, TSPYL6

Column: NIHMS1554664-supplement-Sup_DataSet_5.xlsx-GO_PD-Unnamed_147
Caption: top of the list by performing an incremental enrichment analysis (Methods, see Supplementary Data 4–**5**)  Supplementary Data 5 Gene ontologies of brain disorder risk genes based on cMAGMA
Genes (17): AXL, CHMP6, FGF3, GRB2, NCK1, NUAK2, PDGFD, PLA2G2A, POU4F2, PSMD14, PTK2B, RALY, RPS3, RPUSD2, STING1, TSSK6, VAV3

Column: NIHMS1554664-supplement-Sup_DataSet_5.xlsx-GO_PD-Unnamed_148
Caption: top of the list by performing an incremental enrichment analysis (Methods, see Supplementary Data 4–**5**)  Supplementary Data 5 Gene ontologies of brain disorder risk genes based on cMAGMA
Genes (18): ALKAL2, BEND6, CAT, CIB1, CORO7, DOCK2, F11R, FCGR1A, FN1, FPR2, GFRAL, KLK6, NOLC1, NR1D1, PRM3, SH2B1, SNRK, VPS37D

Column: NIHMS1554664-supplement-Sup_DataSet_5.xlsx-GO_PD-Unnamed_149
Caption: top of the list by performing an incremental enrichment analysis (Methods, see Supplementary Data 4–**5**)  Supplementary Data 5 Gene ontologies of brain disorder risk genes based on cMAGMA
Genes (17): AKR1C3, CD28, CTNNB1, DDRGK1, DIS3L, DSCAM, HMGB1, MYBPC3, PHETA2, RAB3GAP1, RIT2, RPL5, S100P, SMARCA4, TIRAP, TNP2, ZYX

Column: NIHMS1554664-supplement-Sup_DataSet_5.xlsx-GO_PD-Unnamed_150
Caption: top of the list by performing an incremental enrichment analysis (Methods, see Supplementary Data 4–**5**)  Supplementary Data 5 Gene ontologies of brain disorder risk genes based on cMAGMA
Genes (17): ARHGAP32, AZU1, BET1L, CD226, ERRFI1, FADD, GEM, MYOD1, NTRK1, PARP10, PLAU, PTPN11, RAD17, SLC30A10, SPTBN4, SRC, TSR1

Column: NIHMS1554664-supplement-Sup_DataSet_5.xlsx-GO_PD-Unnamed_151
Caption: top of the list by performing an incremental enrichment analysis (Methods, see Supplementary Data 4–**5**)  Supplementary Data 5 Gene ontologies of brain disorder risk genes based on cMAGMA
Genes (17): ADGRE5, AGAP2, ALKAL1, AP2A2, CARD16, CDYL, DDIT4, E2F8, H1-8, IL17D, JAML, PARK7, PDGFA, RPSA, SNX18, UBC, WRN

Column: NIHMS1554664-supplement-Sup_DataSet_5.xlsx-GO_PD-Unnamed_152
Caption: top of the list by performing an incremental enrichment analysis (Methods, see Supplementary Data 4–**5**)  Supplementary Data 5 Gene ontologies of brain disorder risk genes based on cMAGMA
Genes (17): C5AR1, CCL19, CHUK, CX3CR1, FER, FGFR4, GAS6, HTR2B, LRP1, MTOR, NCF2, NMD3, NUDT5, RIPK3, SCRIB, SMARCA5, TSPYL5

Column: NIHMS1554664-supplement-Sup_DataSet_5.xlsx-GO_PD-Unnamed_153
Caption: top of the list by performing an incremental enrichment analysis (Methods, see Supplementary Data 4–**5**)  Supplementary Data 5 Gene ontologies of brain disorder risk genes based on cMAGMA
Genes (17): ADAP2, AJUBA, ATP9B, DENND5A, DNAJB2, FEZF2, ITGA5, ITSN1, MRPL1, MYD88, NPM1, OTULIN, PDGFA, PHB2, RGS2, SDC4, STAT3

Column: NIHMS1554664-supplement-Sup_DataSet_5.xlsx-GO_PD-Unnamed_154
Caption: top of the list by performing an incremental enrichment analysis (Methods, see Supplementary Data 4–**5**)  Supplementary Data 5 Gene ontologies of brain disorder risk genes based on cMAGMA
Genes (16): ANKRD23, CPNE1, FLRT2, IDH3A, KDM8, LY96, NRL, NTRK1, PCSK9, RIOX2, SIPA1L2, STX16, TBC1D4, TNRC18, TRARG1, UBA52

Column: NIHMS1554664-supplement-Sup_DataSet_5.xlsx-GO_PD-Unnamed_155
Caption: top of the list by performing an incremental enrichment analysis (Methods, see Supplementary Data 4–**5**)  Supplementary Data 5 Gene ontologies of brain disorder risk genes based on cMAGMA
Genes (17): ATP1A1, CBFA2T3, CREB3L1, DNAJC1, EFNB2, GAS2L1, GPX1, ITGAM, NFAM1, PHB2, RAB11B, RABGEF1, RUVBL2, STAT5B, STK11, TRMT61B, WEE1

Column: NIHMS1554664-supplement-Sup_DataSet_5.xlsx-GO_PD-Unnamed_156
Caption: top of the list by performing an incremental enrichment analysis (Methods, see Supplementary Data 4–**5**)  Supplementary Data 5 Gene ontologies of brain disorder risk genes based on cMAGMA
Genes (17): APOA1, AUTS2, CHD7, DAB2IP, H3C13, INS, JUND, MIF, NFASC, PLCL2, PLK1, PRKN, RPL23, SH3BGR, TLR10, TLR9, UBB

Column: NIHMS1554664-supplement-Sup_DataSet_5.xlsx-GO_PD-Unnamed_157
Caption: top of the list by performing an incremental enrichment analysis (Methods, see Supplementary Data 4–**5**)  Supplementary Data 5 Gene ontologies of brain disorder risk genes based on cMAGMA
Genes (17): ARHGAP8, BICD2, ELK4, FOS, GARNL3, H2BC21, HELZ2, HGS, MC1R, PIK3AP1, PRKCI, RAB3GAP2, RSL1D1, SRR, TLR6, UBE2V1, VASP

Column: NIHMS1554664-supplement-Sup_DataSet_5.xlsx-GO_PD-Unnamed_158
Caption: top of the list by performing an incremental enrichment analysis (Methods, see Supplementary Data 4–**5**)  Supplementary Data 5 Gene ontologies of brain disorder risk genes based on cMAGMA
Genes (15): ANKFY1, CMKLR1, CPEB2, ELMO1, EXOSC10, FEN1, FLRT3, H1-10, INS, NLRP5, NPM2, PTPA, RHO, TAF4, TRDN

Column: NIHMS1554664-supplement-Sup_DataSet_5.xlsx-GO_PD-Unnamed_159
Caption: top of the list by performing an incremental enrichment analysis (Methods, see Supplementary Data 4–**5**)  Supplementary Data 5 Gene ontologies of brain disorder risk genes based on cMAGMA
Genes (14): ARAP3, ARRB1, BCL2L1, CHAF1B, FSCN2, KIT, LRRK2, MAP3K10, MRM3, PGM2, PRKCD, PURA, RRAS, TRAF6

Column: NIHMS1554664-supplement-Sup_DataSet_5.xlsx-GO_PD-Unnamed_160
Caption: top of the list by performing an incremental enrichment analysis (Methods, see Supplementary Data 4–**5**)  Supplementary Data 5 Gene ontologies of brain disorder risk genes based on cMAGMA
Genes (14): AIRE, ARHGAP20, ARL1, BRAF, CCDC62, FLRT1, MAPT, MICALL2, MVB12B, NPPA, PRNP, PTEN, SIK2, SMYD3

Column: NIHMS1554664-supplement-Sup_DataSet_5.xlsx-GO_PD-Unnamed_161
Caption: top of the list by performing an incremental enrichment analysis (Methods, see Supplementary Data 4–**5**)  Supplementary Data 5 Gene ontologies of brain disorder risk genes based on cMAGMA
Genes (14): AIF1L, ANO6, APAF1, CD34, CDC42BPG, COL14A1, ISG20, MRNIP, NAP1L1, PHETA1, PREB, PSMC3IP, SPPL3, TMEM65

Column: NIHMS1554664-supplement-Sup_DataSet_5.xlsx-GO_PD-Unnamed_162
Caption: top of the list by performing an incremental enrichment analysis (Methods, see Supplementary Data 4–**5**)  Supplementary Data 5 Gene ontologies of brain disorder risk genes based on cMAGMA
Genes (14): AQP7, ARHGAP24, H1-7, INSC, LRWD1, NCAPH, NCK1, NR0B2, NUP214, RASSF9, RNASEH1, RPL38, THBD, TLR6

Column: NIHMS1554664-supplement-Sup_DataSet_5.xlsx-GO_PD-Unnamed_163
Caption: top of the list by performing an incremental enrichment analysis (Methods, see Supplementary Data 4–**5**)  Supplementary Data 5 Gene ontologies of brain disorder risk genes based on cMAGMA
Genes (14): AP2A1, AQP3, COLEC12, CXCR2, DNAJB1, FAM13A, HRAS, INPP5F, MAP2K2, MEIOB, RGSL1, SUCLG2, TRMT112, TSPYL4

Column: NIHMS1554664-supplement-Sup_DataSet_5.xlsx-GO_PD-Unnamed_164
Caption: top of the list by performing an incremental enrichment analysis (Methods, see Supplementary Data 4–**5**)  Supplementary Data 5 Gene ontologies of brain disorder risk genes based on cMAGMA
Genes (14): ARRDC1, CENPP, DCTN1, DDIT3, DEPDC7, FCER1G, GJB2, OXSR1, PTPN12, RGS3, TAL1, TMEM102, TRIM22, ZNF622

Column: NIHMS1554664-supplement-Sup_DataSet_5.xlsx-GO_PD-Unnamed_165
Caption: top of the list by performing an incremental enrichment analysis (Methods, see Supplementary Data 4–**5**)  Supplementary Data 5 Gene ontologies of brain disorder risk genes based on cMAGMA
Genes (14): CDC42EP1, CHRNA7, ENDOV, GIT2, H3-5, HEPACAM, ITSN2, MRPL11, NLRP10, PER2, REL, RUNX1, SNX2, TBC1D15

Column: NIHMS1554664-supplement-Sup_DataSet_5.xlsx-GO_PD-Unnamed_166
Caption: top of the list by performing an incremental enrichment analysis (Methods, see Supplementary Data 4–**5**)  Supplementary Data 5 Gene ontologies of brain disorder risk genes based on cMAGMA
Genes (14): BNIP3, CAMK1D, DENND1B, GRTP1, H2AX, JCAD, MYBBP1A, NEUROD1, PGLYRP3, PIK3CA, RAC2, SART1, SH2D1B, XXYLT1

Column: NIHMS1554664-supplement-Sup_DataSet_5.xlsx-GO_PD-Unnamed_167
Caption: top of the list by performing an incremental enrichment analysis (Methods, see Supplementary Data 4–**5**)  Supplementary Data 5 Gene ontologies of brain disorder risk genes based on cMAGMA
Genes (14): AMOTL1, ARHGAP9, BNIP2, BOK, BRSK2, FLNC, GAS6, GPS2, LAT, LEPROT, NOC2L, NSUN3, PYGO2, UBASH3A

Column: NIHMS1554664-supplement-Sup_DataSet_5.xlsx-GO_PD-Unnamed_168
Caption: top of the list by performing an incremental enrichment analysis (Methods, see Supplementary Data 4–**5**)  Supplementary Data 5 Gene ontologies of brain disorder risk genes based on cMAGMA
Genes (14): ARHGAP22, EOMES, EXOSC4, GBA1, H1-0, IQGAP1, JAM3, LPIN3, NCKAP1L, RBM14, SPHK1, TBK1, UBA52, VAV2

Column: NIHMS1554664-supplement-Sup_DataSet_5.xlsx-GO_PD-Unnamed_169
Caption: top of the list by performing an incremental enrichment analysis (Methods, see Supplementary Data 4–**5**)  Supplementary Data 5 Gene ontologies of brain disorder risk genes based on cMAGMA
Genes (14): ARHGAP17, CCR4, FABP1, FRS2, NIM1K, NLRP8, PALLD, PDCD6, PREX1, RAB6C, RFXAP, RRS1, SHC1, TSPYL1

Column: NIHMS1554664-supplement-Sup_DataSet_5.xlsx-GO_PD-Unnamed_170
Caption: top of the list by performing an incremental enrichment analysis (Methods, see Supplementary Data 4–**5**)  Supplementary Data 5 Gene ontologies of brain disorder risk genes based on cMAGMA
Genes (14): AJUBA, AP5Z1, ARHGAP40, CLMP, CUX1, GEMIN4, HMGB1, MED6, NKX6-1, NLRX1, NQO1, PRKD1, SGSM2, TSSK6

Column: NIHMS1554664-supplement-Sup_DataSet_5.xlsx-GO_PD-Unnamed_171
Caption: top of the list by performing an incremental enrichment analysis (Methods, see Supplementary Data 4–**5**)  Supplementary Data 5 Gene ontologies of brain disorder risk genes based on cMAGMA
Genes (13): AP5B1, ARHGDIA, CDK7, CDKN1A, CNN1, F2R, FCRL3, GEN1, ILK, NPM1, TAFA3, XRCC6, ZC3H12A

Column: NIHMS1554664-supplement-Sup_DataSet_5.xlsx-GO_PD-Unnamed_172
Caption: top of the list by performing an incremental enrichment analysis (Methods, see Supplementary Data 4–**5**)  Supplementary Data 5 Gene ontologies of brain disorder risk genes based on cMAGMA
Genes (13): BAP1, BHLHE40, CHMP4A, ERN1, GTF3C4, IPO4, LRRC14, NECTIN2, NTF3, STX3, TBCD, YBEY, ZNF746

Column: NIHMS1554664-supplement-Sup_DataSet_5.xlsx-GO_PD-Unnamed_173
Caption: top of the list by performing an incremental enrichment analysis (Methods, see Supplementary Data 4–**5**)  Supplementary Data 5 Gene ontologies of brain disorder risk genes based on cMAGMA
Genes (13): ARPC1B, CTNNB1, DCTPP1, EVI5L, FFAR3, GTF2F1, H2BC26, MAGEL2, MEIS2, PBRM1, PGLYRP2, RPS17, TMEM259

Column: NIHMS1554664-supplement-Sup_DataSet_5.xlsx-GO_PD-Unnamed_174
Caption: top of the list by performing an incremental enrichment analysis (Methods, see Supplementary Data 4–**5**)  Supplementary Data 5 Gene ontologies of brain disorder risk genes based on cMAGMA
Genes (12): ARHGEF19, DDX28, GFI1, KCTD1, PAK4, PDE2A, PPA1, RAD54B, RNF168, TBK1, TRIP10, VAMP5

Column: NIHMS1554664-supplement-Sup_DataSet_5.xlsx-GO_PD-Unnamed_175
Caption: top of the list by performing an incremental enrichment analysis (Methods, see Supplementary Data 4–**5**)  Supplementary Data 5 Gene ontologies of brain disorder risk genes based on cMAGMA
Genes (12): AKAP12, ATP1B1, BLM, BMP2, CLIC4, HSF1, IDH2, PHF21A, PLA2G2A, RFTN2, RPL35A, WDR82

Column: NIHMS1554664-supplement-Sup_DataSet_5.xlsx-GO_PD-Unnamed_176
Caption: top of the list by performing an incremental enrichment analysis (Methods, see Supplementary Data 4–**5**)  Supplementary Data 5 Gene ontologies of brain disorder risk genes based on cMAGMA
Genes (12): CAP1, CITED2, CTSS, DHX9, FRMPD2, H4C16, MAPT, PGP, RGS5, TBC1D20, UTP11, ZP3

Column: NIHMS1554664-supplement-Sup_DataSet_5.xlsx-GO_PD-Unnamed_177
Caption: top of the list by performing an incremental enrichment analysis (Methods, see Supplementary Data 4–**5**)  Supplementary Data 5 Gene ontologies of brain disorder risk genes based on cMAGMA
Genes (12): INAVA, KRT8, LRRK2, MED4, MMP24, NT5C1B, PPARA, RAD21, RGS16, RPL27, SYCP1, TBL3

Column: NIHMS1554664-supplement-Sup_DataSet_5.xlsx-GO_PD-Unnamed_178
Caption: top of the list by performing an incremental enrichment analysis (Methods, see Supplementary Data 4–**5**)  Supplementary Data 5 Gene ontologies of brain disorder risk genes based on cMAGMA
Genes (12): ACTL6A, ARPC2, CDH2, MAPK12, MT1X, NOC4L, NSD1, PPFIA1, S100A14, STXBP5L, TOP1, UBA2

Column: NIHMS1554664-supplement-Sup_DataSet_5.xlsx-GO_PD-Unnamed_179
Caption: top of the list by performing an incremental enrichment analysis (Methods, see Supplementary Data 4–**5**)  Supplementary Data 5 Gene ontologies of brain disorder risk genes based on cMAGMA
Genes (12): ANKRD2, CALB2, CENPW, CXCL17, DCC, ENO4, GATA4, MAP2K2, RPS27L, SLIT2, TNS4, TRAT1

Column: NIHMS1554664-supplement-Sup_DataSet_5.xlsx-GO_PD-Unnamed_180
Caption: top of the list by performing an incremental enrichment analysis (Methods, see Supplementary Data 4–**5**)  Supplementary Data 5 Gene ontologies of brain disorder risk genes based on cMAGMA
Genes (12): APBB1, FBLL1, GFRAL, H3C14, HMGB1, ITGB4, MAP3K5, MNDA, NHERF4, NIBAN2, RGS13, TBCK

Column: NIHMS1554664-supplement-Sup_DataSet_5.xlsx-GO_PD-Unnamed_181
Caption: top of the list by performing an incremental enrichment analysis (Methods, see Supplementary Data 4–**5**)  Supplementary Data 5 Gene ontologies of brain disorder risk genes based on cMAGMA
Genes (12): CD47, CDC42EP1, CDT1, CLN3, CTLA4, FLOT2, H2BC18, IQGAP2, IRAK4, NOC2L, NR5A1, PPP1CA

Column: NIHMS1554664-supplement-Sup_DataSet_5.xlsx-GO_PD-Unnamed_182
Caption: top of the list by performing an incremental enrichment analysis (Methods, see Supplementary Data 4–**5**)  Supplementary Data 5 Gene ontologies of brain disorder risk genes based on cMAGMA
Genes (11): C5AR1, CFL1, DCTN4, DOCK4, FZD9, HDGFL2, NUDT16, RASA1, RRP7A, TFAP2A, ZC3H12A

Column: NIHMS1554664-supplement-Sup_DataSet_5.xlsx-GO_PD-Unnamed_183
Caption: top of the list by performing an incremental enrichment analysis (Methods, see Supplementary Data 4–**5**)  Supplementary Data 5 Gene ontologies of brain disorder risk genes based on cMAGMA
Genes (11): CHN1, CTNNB1, FAN1, H3C15, JUP, LPAR1, LRRK2, MPRIP, PRKCD, RPF2, YAP1

Column: NIHMS1554664-supplement-Sup_DataSet_5.xlsx-GO_PD-Unnamed_184
Caption: top of the list by performing an incremental enrichment analysis (Methods, see Supplementary Data 4–**5**)  Supplementary Data 5 Gene ontologies of brain disorder risk genes based on cMAGMA
Genes (12): ARHGAP18, ARHGAP22, BMPR2, BRDT, CDC42BPB, CNTNAP2, H3-4, KRAS, OTUD4, RPL12, RTEL1, SIAH1

Column: NIHMS1554664-supplement-Sup_DataSet_5.xlsx-GO_PD-Unnamed_185
Caption: top of the list by performing an incremental enrichment analysis (Methods, see Supplementary Data 4–**5**)  Supplementary Data 5 Gene ontologies of brain disorder risk genes based on cMAGMA
Genes (11): CADM2, NOL8, OPA1, RBPJ, RRAS2, SIX3, SYK, TIAM2, USP6, XRCC2, ZNF580

Column: NIHMS1554664-supplement-Sup_DataSet_5.xlsx-GO_PD-Unnamed_186
Caption: top of the list by performing an incremental enrichment analysis (Methods, see Supplementary Data 4–**5**)  Supplementary Data 5 Gene ontologies of brain disorder risk genes based on cMAGMA
Genes (11): ATP10A, ATP1B2, BMI1, CIRSR, MAK16, NUMB, PRKCB, RGS20, SCN4B, SLC30A10, USP17L2

Column: NIHMS1554664-supplement-Sup_DataSet_5.xlsx-GO_PD-Unnamed_187
Caption: top of the list by performing an incremental enrichment analysis (Methods, see Supplementary Data 4–**5**)  Supplementary Data 5 Gene ontologies of brain disorder risk genes based on cMAGMA
Genes (11): ARHGAP39, CLEC4D, EPO, GJD4, ING5, NF1, SDAD1, TDG, TLR9, TSSK2, YWHAQ

Column: NIHMS1554664-supplement-Sup_DataSet_5.xlsx-GO_PD-Unnamed_188
Caption: top of the list by performing an incremental enrichment analysis (Methods, see Supplementary Data 4–**5**)  Supplementary Data 5 Gene ontologies of brain disorder risk genes based on cMAGMA
Genes (11): ADARB1, ADRM1, ANXA1, CLDN22, DDX47, HSP90B1, MIF, RB1, STAT3, STK38L, USP6NL

Column: NIHMS1554664-supplement-Sup_DataSet_5.xlsx-GO_PD-Unnamed_189
Caption: top of the list by performing an incremental enrichment analysis (Methods, see Supplementary Data 4–**5**)  Supplementary Data 5 Gene ontologies of brain disorder risk genes based on cMAGMA
Genes (11): C5AR1, CNTF, CRK, EXOSC6, GRB2, GTF2A2, RGS10, SIN3A, TBC1D5, TES, TSSK1B

Column: NIHMS1554664-supplement-Sup_DataSet_5.xlsx-GO_PD-Unnamed_190
Caption: top of the list by performing an incremental enrichment analysis (Methods, see Supplementary Data 4–**5**)  Supplementary Data 5 Gene ontologies of brain disorder risk genes based on cMAGMA
Genes (10): ARFGAP2, BRD3, DIO3, FLNB, NCOA2, NOD2, PARD6G, PPM1N, PSME3, RPS28

Column: NIHMS1554664-supplement-Sup_DataSet_5.xlsx-GO_PD-Unnamed_191
Caption: top of the list by performing an incremental enrichment analysis (Methods, see Supplementary Data 4–**5**)  Supplementary Data 5 Gene ontologies of brain disorder risk genes based on cMAGMA
Genes (10): ACAP3, CDC42EP2, LMO7, MAP3K5, NCOR1, NFKBID, PWWP2A, RAP2B, WEE2, YAE1

Column: NIHMS1554664-supplement-Sup_DataSet_5.xlsx-GO_PD-Unnamed_192
Caption: top of the list by performing an incremental enrichment analysis (Methods, see Supplementary Data 4–**5**)  Supplementary Data 5 Gene ontologies of brain disorder risk genes based on cMAGMA
Genes (10): ATG7, CDK1, FADD, LCP1, LLGL1, PRPS1L1, PWP2, RGS18, TIGIT, TOB1

Column: NIHMS1554664-supplement-Sup_DataSet_5.xlsx-GO_PD-Unnamed_193
Caption: top of the list by performing an incremental enrichment analysis (Methods, see Supplementary Data 4–**5**)  Supplementary Data 5 Gene ontologies of brain disorder risk genes based on cMAGMA
Genes (10): CLDN7, DNAJB1, DOCK1, EIF6, FOS, NME1, NTRK1, SS18, TNIP2, TNS3

Column: NIHMS1554664-supplement-Sup_DataSet_5.xlsx-GO_PD-Unnamed_194
Caption: top of the list by performing an incremental enrichment analysis (Methods, see Supplementary Data 4–**5**)  Supplementary Data 5 Gene ontologies of brain disorder risk genes based on cMAGMA
Genes (10): ANXA2, ASAP2, CHD7, GCSAML, MRPL20, MTOR, PDXP, RAC1, RAF1, TAF4B

Column: NIHMS1554664-supplement-Sup_DataSet_5.xlsx-GO_PD-Unnamed_195
Caption: top of the list by performing an incremental enrichment analysis (Methods, see Supplementary Data 4–**5**)  Supplementary Data 5 Gene ontologies of brain disorder risk genes based on cMAGMA
Genes (10): AKT1S1, BAG3, CBX4, CIB2, GJC1, PDCD6, PPAN-P2RY11, PTK2, RAP1GAP2, ZNF274

Column: NIHMS1554664-supplement-Sup_DataSet_5.xlsx-GO_PD-Unnamed_196
Caption: top of the list by performing an incremental enrichment analysis (Methods, see Supplementary Data 4–**5**)  Supplementary Data 5 Gene ontologies of brain disorder risk genes based on cMAGMA
Genes (9): ARPC5L, ASAP1, HDAC3, IGSF5, ITSN1, MUC15, NT5C1B-RDH14, TBC1D14, WTIP

Column: NIHMS1554664-supplement-Sup_DataSet_5.xlsx-GO_PD-Unnamed_197
Caption: top of the list by performing an incremental enrichment analysis (Methods, see Supplementary Data 4–**5**)  Supplementary Data 5 Gene ontologies of brain disorder risk genes based on cMAGMA
Genes (10): ADPRHL1, CARM1, ITGA1, MLLT3, MPV17L2, MUC3A, PCDH9, RGS22, THTPA, TLN1

Column: NIHMS1554664-supplement-Sup_DataSet_5.xlsx-GO_PD-Unnamed_198
Caption: top of the list by performing an incremental enrichment analysis (Methods, see Supplementary Data 4–**5**)  Supplementary Data 5 Gene ontologies of brain disorder risk genes based on cMAGMA
Genes (8): CNTF, ITGAM, JMJD1C, MTSS2, PRKD1, RASA2, RERE, SDCBP

Column: NIHMS1554664-supplement-Sup_DataSet_5.xlsx-GO_PD-Unnamed_199
Caption: top of the list by performing an incremental enrichment analysis (Methods, see Supplementary Data 4–**5**)  Supplementary Data 5 Gene ontologies of brain disorder risk genes based on cMAGMA
Genes (8): ARHGEF11, CLDN24, GNAQ, HINFP, NAIP, PRDM16, RDX, UBB

Column: NIHMS1554664-supplement-Sup_DataSet_5.xlsx-GO_PD-Unnamed_200
Caption: top of the list by performing an incremental enrichment analysis (Methods, see Supplementary Data 4–**5**)  Supplementary Data 5 Gene ontologies of brain disorder risk genes based on cMAGMA
Genes (8): BAG4, CASP9, CHMP4A, FOS, GJA4, KIF23, PEX14, TADA2B

Column: NIHMS1554664-supplement-Sup_DataSet_5.xlsx-GO_PD-Unnamed_201
Caption: top of the list by performing an incremental enrichment analysis (Methods, see Supplementary Data 4–**5**)  Supplementary Data 5 Gene ontologies of brain disorder risk genes based on cMAGMA
Genes (8): ALOX5AP, BCL10, GJB3, ITGA11, NOC3L, OSCAR, PDE6D, SULT1A3

Column: NIHMS1554664-supplement-Sup_DataSet_5.xlsx-GO_PD-Unnamed_202
Caption: top of the list by performing an incremental enrichment analysis (Methods, see Supplementary Data 4–**5**)  Supplementary Data 5 Gene ontologies of brain disorder risk genes based on cMAGMA
Genes (8): CREG1, DGKI, FPR1, GJB5, GRIN2B, RPLP1, SMARCC1, STARD13

Column: NIHMS1554664-supplement-Sup_DataSet_5.xlsx-GO_PD-Unnamed_203
Caption: top of the list by performing an incremental enrichment analysis (Methods, see Supplementary Data 4–**5**)  Supplementary Data 5 Gene ontologies of brain disorder risk genes based on cMAGMA
Genes (7): ADAM10, AGAP1, AGAP3, FGB, GJB4, NR1I3, STAT5B

Column: NIHMS1554664-supplement-Sup_DataSet_5.xlsx-GO_PD-Unnamed_204
Caption: top of the list by performing an incremental enrichment analysis (Methods, see Supplementary Data 4–**5**)  Supplementary Data 5 Gene ontologies of brain disorder risk genes based on cMAGMA
Genes (7): ACTR2, AJAP1, ARHGAP27, LARS1, LEMD3, PRNP, USP21

Column: NIHMS1554664-supplement-Sup_DataSet_5.xlsx-GO_PD-Unnamed_205
Caption: top of the list by performing an incremental enrichment analysis (Methods, see Supplementary Data 4–**5**)  Supplementary Data 5 Gene ontologies of brain disorder risk genes based on cMAGMA
Genes (7): CCNB1, CLEC7A, EXO1, HDGF, ITGAV, OPALIN, RGS12
